Gene lists read by software from the paper's tables and supplementary files (Rummagene). Names were converted to human gene symbols, whatever the organism studied; row order is not kept.

Genes (8): RNF8 NEDD8 CDYL BRCA1 PARP1 RAD51 OGT ATM
Column: ijms-24-07656.nxml--Essential_Factor

Paper: PMC10142602
